Gene lists read by software from the paper's tables and supplementary files (Rummagene). Names were converted to human gene symbols, whatever the organism studied; row order is not kept.

Genes (54): AKT1, CALCA, NOS2, RAMP2, INS, NPR1, UTS2R, RAMP3, RAPGEF5, REN, TGFB1, ACE, CPOX, MAPK1, FOS, SHBG, EDN1, ISYNA1, AGTR1, CYBB, EPHB2, COX8A, NOS3, AVP, EGFR, ADM, NPPB, ICAM1, HESX1, COX5A, UTS2, ACKR5, PTGS2, RHOA, AGT, OLR1, PLEK, CYBA, NFKB1, CNP, EDNRA, NOS1, DDR1, PPARG, KNG1, NCF1, MME, NPPA, NR3C2, CCL2, EPO, CALCRL, S100A6, SERPINE1
Column: IJN2011-809378.nxml--Symbol
Caption: mentioned in at least 5 articles along with the term cardiorenal is provided in **Table 1**  List of identified genes/proteins, number of articles identified for cardiorenal, and relative expression levels based on UniGene EST counts for blood, heart, vascular, and kidney, and tissue showing maximum expression of a specific featureRENNPPAAGTADMACEEDN1NPPBRAPGEF5NOS3EPOCNPTGFB1MMEPTGS2INSNPR1NOS2DDR1KNG1PLEKNCF1HESX1FOSCALCAS100A6NOS1AVPRHOACYBBMAPK1AKT1ICAM1CALCRLSERPINE1EDNRASHBGRAMP2UTS2OLR1AGTR1NFKB1UTS2RNR3C2EPHB2ISYNA1GPR182COX8ACPOXEGFRCOX5ACCL2PPARGCYBARAMP3

Genes (272): NPTXR, MED23, CSNK1E, DYM, MAPK14, CREBBP, VCAM1, PIK3R1, ADH1A, OLR1, PIK3CG, ETV3, EIF6, OPA1, NFKB1, IL4, CFH, NOX1, EIF4E, MLN, LIFR, NPPC, SPEN, PPRC1, VDR, EPHB2, SP1, RHOA, ADGRL1, REG1A, AMY2A, RELA, NUCLEOLIN, PRKCE, ZIC3, ACE, AGTR1, FABP1, ACKR5, NOS1, INSR, IFNG, GNPTAB, IL6ST, FN1, MS4A1, SETBP1, MMP2, NAGPA, LTF, DDR1, HESX1, SRPX2, RPSA, MAPK3, B2M, CYBA, ALDH9A1, MME, SGCB, RHOC, APLNR, SST, NPPB, COMT, PCNA, NDUFB3, NCF4, PRH1, AKT1, AGTRAP, CDK9, SHC1, RHO, GSTM1, REN, ADRA1D, FOS, CPOX, RAMP3, F12, ACE2, HUNK, TNF, PIK3CD, VEGFA, DMPK, CRP, PLG, NTSR1, MLC1, ATR, CDKL1, GRK1, DPP4, TAC1, ADM, POMC, OPRL1, ANGPT1, SHBG, KNG1, ALDH7A1, NANP, TRIM26, GCLC, TPI1, ROS1, AKR1A1, ACTN4, RABEPK, PPA1, FAAH, RAMP2, APP, CA5A, TFPI, PEG10, JAK1, ALDH2, EEF1A2, NPR3, IL2, CTF1, TFAP2A, NR3C2, EDA, PDGFA, LIF, POLDIP2, GNAI1, NSUN4, PAH, UTS2, PRL, AMBP, SMAD2, EDN1, CEBPB, ANGPT2, ACSBG1, NPR2, HR, GHRL, NPPA, CASP3, MBP, EGFR, TIMP1, S100A6, LTA, ID1, UTS2R, IL1B, INS, PSMD4, ECE1, ADIPOQ, CAV2, EGF, NR3C1, BLVRB, KCNJ8, NLRP3, CDK20, CXCL17, DCLK1, NOS3, CYBB, MMP1, PTH, OGA, NEDD4L, COX5A, RNH1, CALCRL, PPP1R12A, PSMC6, PRB2, TIMELESS, EDN2, DBP, AQP2, ANK1, PDP1, HTR2B, JAK2, AKR1C3, ABCC9, STXBP1, NCF1, GOT2, FOSB, CNP, COX8A, ADH1B, HAPLN1, PNOC, SERPINE1, NFASC, SETD2, PLB1, EDNRA, IFI44, DCLK2, AKR1B1, HMGCR, PPARG, CAV1, AGT, CCL2, SPP1, AKR1C2, ISYNA1, SOD1, FAM111B, PTGIS, PSMD7, PPARA, TF, IL10, SRC, ADORA1, PIK3CB, PLEK, CALCA, PLA2G4A, NPR1, CSF3, ADH4, EPO, ELN, BEST1, APLN, CAPN1, F8, NCF2, MAPK1, RHOB, NOS2, ICAM1, PDE5A, CD8A, ADH1C, ATP2A2, EDNRB, MAPT, ELANE, AHSP, ADRB2, RAPGEF5, TGFB1, APOE, CD74, UBE2S, CYP11B2, KCNJ11, RHCE, IRS1, ADH6, HP, PTGS2, FST, PIK3CA, CCN2, GCNT2, UCP2, CAPNS1, PTGS1, LEP, STMP1, AVP
Column: 809378.f1.xls-Tabelle1-Symbol
Caption: List of 280 identified genes/proteins, number of articles identified for cardiorenal, and relative expression levels based on UniGene EST counts for blood, heart, vascular, and kidney, and tissue showing maximum expression of a specific feature  Click here for additional data file

Paper: PMC3003974
